Paper: PMC8099822
Source: Rummagene, which extracts columns of genes from supplementary tables. Genes are given as human symbols even where the study used another organism, and not in the table's order.

Column: 439_2021_Article_2257.nxml--Unnamed_0
Caption: included in this study had all been recruited to the London Dyskeratosis Congenita Registry. **1**  Distribution of genes mutated and clinical phenotypes among 172 affected individualsACDDKC1RTEL1TERCTERTTINF2All
Genes (5): RTEL1, TERT, ACD, TINF2, DKC1
